Gene lists read by software from the paper's tables and supplementary files (Rummagene). Names were converted to human gene symbols, whatever the organism studied; row order is not kept.

Genes (7): CNP GFAP MAP2 MBP PAX6 RBFOX3 SOX10
Column: Data_Sheet_1.docx-0-Antigen
Caption: was performed in triplicate. GAPDH was used for normalization. Primers sequences are listed in **Supplementary Table 2**  List of Primer Sequences used for RT-PCR (5′-3′ orientation)  Click here for additional data file

Genes (21): ARL4A CPAP CRABP1 CSPG4 ELAVL4 EMX2 GALC GAPDH GFAP HS3ST1 MBP NKAIN4 NKX2-1 OLIG2 OTX1 PAX6 RBFOX3 RTN1 SOX10 TRIO ZFP36L2
Column: Data_Sheet_1.docx-1-Gene

Paper: PMC8010307
